Gene lists read by software from the paper's tables and supplementary files (Rummagene). Names were converted to human gene symbols, whatever the organism studied; row order is not kept.

Genes (8): CCNF CD36 CXCL1 GZMB NOX1 PKM RHOD SCARA3
Column: OMCL2023-1737501.nxml--Gene
Caption: as a p value less than 0.01. Finally, we obtain 27 prognosis-related genes (Supplement **Table 1**)  Eight OS-related prognostic genes for signature model by multivariate Cox regression modelCD36SCARA3NOX1CCNFPKMGZMBRHODCXCL1

Paper: PMC10147531
